Source: Rummagene, which extracts columns of genes from supplementary tables. Genes are given as human symbols even where the study used another organism, and not in the table's order.

Genes (5): TBC1D13 RPL31 RRN3 TXNDC15 ELOVL3
Column: FEB4-11-851.nxml--GeneSymbol
Caption: In this network, the CpG loci with a network centrality > 10 were cg27625732, cg00**4**  The annotation of five CpG lociRP11‐72I8.1TBC1D13TXNDC15AC016738.4RRN3ELOVL3RPL31

Paper: PMC7931230
